Paper: PMC5466544
Source: Rummagene, which extracts columns of genes from supplementary tables. Genes are given as human symbols even where the study used another organism, and not in the table's order.

Column: v1.xml-Table_2-Involved_molecule
Genes (5): KLRK1, PTEN, MICB, TYROBP, LAMP1
